Source: Rummagene, which extracts columns of genes from supplementary tables. Genes are given as human symbols even where the study used another organism, and not in the table's order.

Genes (9): KRT75, KRT77, KRT80, KRT82, KRT78, KRT86, KRT83, KRT74, KRT76
Column: S0033291724002575sup001.docx-1-ICPC-2_Code

Paper: PMC11650190
